Gene lists read by software from the paper's tables and supplementary files (Rummagene). Names were converted to human gene symbols, whatever the organism studied; row order is not kept.

Genes (37): ACAD9, ACADL, ACAT2, ADAM32, AHSG, ALDOA, ALDOC, ANXA1, APOA1, ATP5F1A, CCT4, CCT6A, CKB, CROT, CS, CYCS, GOT2, HK3, HSPA2, KRT1, KRT10, KRT14, KRT9, LYZ, NME5, OAT, PDE10A, PGK1, PLG, SOD2, SPATA18, TCP1, TEKT3, TEKT4, TF, TTR, TUBB1
Column: fcell-09-655866.nxml--Unnamed_4; Table_2.XLSX-Table1-Unnamed_4
Caption: DAP were identified with differential abundance between F and SF roosters by GeLC-MS/MS analysis (**Table 1**)  Differentially abundant proteins between fertile (F) and subfertile (SF) meat-line chickens identified by GeLC-MS/MSGene symbolTUBB1LOC110395670LOC108309094LOC115422205HK3LOC104357108ALDOALOC112966083LOC104917114LOC110392092LOC103925596ALDOCCKBTFATP5F1ALOC117705093KRT1LOC100449906HSPA2GOT2PGK1LOC101387600LOC101964802KRT10KRT9KRT14LOC107051274SPATA18CSCYCSCZH9orf24ACAD9ACADLOATCCT6ASOD2TCP1LOC107056139TEKT3CROTCCT4LOC117063540TEKT4DYL2LYZAPOA1PDE10ATTRPLGANXA1NME5ACAT2AHSGADAM32

Genes (27): ACBD7, CFAP100, CFAP161, CKB, DNAH3, DNAH8, DNAJC19, DPYS, DRC3, EFCAB5, ENO1, ENO2, FOXJ1, IGSF11, MDH1, MORN5, NUP214, PIGG, PROSER2, SNRPF, TMEM45A, TUBA4A, TUSC2, UBB, USP24, VDAC1, ZNF76
Column: Table_4.XLSX-Supp_data_1-Gene_symbol
Caption: was not statistically correlated with any of the sperm quality parameters tested in vitro (**Supplementary Data 4**)  Correlation analysis of western-blot abundance quantifications of ovotransferrin (WB_TF) and lyzosyme (WB_LYZ), fertility rate and in vitro semen quality evaluation parameters. Square including dot presents significant correlation (p < 0.05). Dot color and intensity corresponds to correlation direction and strength, respectively  Click here for additional data file

Paper: PMC8063615
